Paper: PMC11981749
Source: Rummagene, which extracts columns of genes from supplementary tables. Genes are given as human symbols even where the study used another organism, and not in the table's order.

Column: mmc1.pdf-0-KLF2
Genes (18): CCL2, CDKN1A, CEBPD, CFLAR, EGR1, EGR2, GCH1, ICAM1, ID2, IFIH1, IL7R, LIF, MCL1, NFKB2, PHLDA2, RCAN1, SLC2A14, TNFAIP6

Column: mmc1.pdf-0-IER5
Genes (19): BMP2, CDKN1A, DUSP5, EGR1, GADD45B, HBEGF, INHBA, JUN, KLF2, MCL1, NR4A2, OLR1, PDLIM5, PMEPA1, PTGS2, PTPRE, SDC4, SOD2, SPHK1

Column: mmc1.pdf-0-EGR2
Genes (19): ACKR3, BTG2, DENND5A, EFNA1, EGR3, GFPT2, HES1, ICAM1, JAG1, MAFF, OLR1, PDE4B, PER1, PFKFB3, PLAU, PLK2, PTPRE, TANK, TNFRSF9

Column: mmc1.pdf-0-FOS
Genes (16): ACKR3, BCL3, CFLAR, CSF1, EGR1, EGR3, GPR183, HES1, ICOSLG, MAP3K8, PER1, PLPP3, SLC2A6, SMAD3, TIPARP, TNFAIP2
